Paper: PMC3030555
Gene lists read by software from the paper's tables and supplementary files (Rummagene). Names were converted to human gene symbols, whatever the organism studied; row order is not kept.

Column: pone.0014616.s007.xls-Sheet1-Unnamed_1
Caption: identified proteins are involved in 54 biological processes (Table S3) and 39 functional groups (**Table S4**)  The molecular function of the identified proteins.(0.08 MB XLS)  Click here for additional data file
Genes (22): ACTG1 ITGB2 DMD KRT10 HSPA9 ATP5F1A CANX ACTA2 GPR179 ARL6IP5 SLC22A11 URI1 ATP5F1B RPS27A ELMO2 CORO2A PRPH ACTB VIM SYCP2 SRSF1 KRT1

Column: pone.0014616.s007.xls-Sheet1-Unnamed_2
Genes (22): CANX ARL6IP5 RPS27A SLC22A11 ITGB2 KRT1 ATP5F1A CORO2A ELMO2 PRPH DMD SRSF1 VIM HSPA9 ACTB ATP5F1B ALB SYCP2 GPR179 URI1 ACTA2 KRT10

Column: pone.0014616.s006.xls-Sheet1-Unnamed_1
Caption: http://expasy.org, we interestingly noted that these identified proteins are involved in 54 biological processes (**Table S3**)  Biological Process of the identified proteins.(0.02 MB XLS)  Click here for additional data file
Genes (17): CORO2A DMD HSPA9 KRT1 VIM SLC22A11 SYCP2 URI1 ATP5F1A ATP5F1B GPR179 ELMO2 ARL6IP5 SRSF1 ITGB2 CANX RPS27A

Column: pone.0014616.s006.xls-Sheet1-Unnamed_2
Genes (18): SYCP2 ATP5F1B ELMO2 ATP5F1A RPS27A KRT1 CORO2A SLC22A11 DMD GPR179 HSPA9 ALB ARL6IP5 ITGB2 URI1 VIM SRSF1 CANX
